Paper: PMC5883371
Gene lists read by software from the paper's tables and supplementary files (Rummagene). Names were converted to human gene symbols, whatever the organism studied; row order is not kept.

Column: 13287_2018_840_MOESM1_ESM.docx-1-Gene; 13287_2018_840_MOESM1_ESM.docx-2-Gene
Caption: co-culture of inflammatory macrophages with MSCs in a transwell setup, gene expression of IL-6, IL-**1**  Table S1. Presenting macrophage gene expression following MSC co-culture. Table S2. Presenting gene expression in untreated chondrocytes following exposure to MSC conditioned media secretome. Table S3. Presenting IL-1β-stimulated chondrocytes gene expression following exposure to MSC conditioned media secretome. (DOCX 16 kb)
Genes (5): CXCL10 PTGS2 IL6 CCL2 MMP13
